Paper: PMC12586982
Gene lists read by software from the paper's tables and supplementary files (Rummagene). Names were converted to human gene symbols, whatever the organism studied; row order is not kept.

Column: crc-25-0147_supplementary_table_s7_suppst7.xlsx-Supplementary_Table_S7-Unnamed_15
Genes (54): AKT1, AKT2, ALK, ARID1A, BCR, BLM, BRCA1, BRCA2, BRIP1, CBL, CCND1, CDH1, CDK4, CDKN2C, DDB2, EGFR, EP300, ERBB2, ESR1, FANCB, FANCG, FGFR1, FGFR3, FOXL2, GATA2, GNAS, H3-3A, HRAS, KMT2A, MAP2K4, MED12, MEN1, MYC, MYCL, NF1, NKX2-1, NTRK1, PAX5, PBRM1, PMS2, POLE, POT1, PRKAR1A, PRSS1, RAD51C, RECQL4, RET, SDHC, SMAD3, STK11, TP53, TSC1, TSC2, WRN

Column: crc-25-0147_supplementary_table_s8_suppst8.xlsx-Supplementary_Table_S8-Unnamed_8
Genes (11): ARID1A, CCND1, CDKN2A, DDB2, ERBB4, NBN, NF1, PIK3R1, PTEN, SF3B1, TET2

Column: crc-25-0147_supplementary_table_s8_suppst8.xlsx-Supplementary_Table_S8-Unnamed_9
Genes (30): ADAMTS19, AFF1, AFF3, ARID1A, CAMK1G, CBFB, CCND1, CDKN2A, COL14A1, CSMD3, DMD, EIF2AK2, EIF2AK3, ERBB4, IL1RAPL2, INSR, LATS1, MNX1, MSN, NBN, NF1, NFIB, PIK3R1, PTEN, RIOK2, ROCK1, SF3B1, SMARCA4, TBCK, VPS13B

Column: crc-25-0147_supplementary_table_s8_suppst8.xlsx-Supplementary_Table_S8-Unnamed_10
Genes (116): ABCG8, ACAP1, ADAM22, AFF1, AFF3, AGMO, ANKDD1A, ARHGAP6, ASGR1, ASXL3, BMP5, C16orf78, CADM1, CCSER1, CD96, CDH22, CDKAL1, CELA3A, CNBD1, CREB5, CSMD3, CYLC1, DLGAP1, DMD, EIF2AK2, ERBB4, ESRRG, FAAH2, GARIN2, GPBP1, GPR32, IFT81, IGF2BP1, IL1RAPL2, INSR, KCNT2, KRTAP2-1, LARS2, LATS1, LRBA, LSAMP, LYG1, MAGI1, MAML3, MANEA, MID1, MOXD1, MSN, MYOF, NAV2, NFIA, NFIB, NRXN3, NUP160, OR4A5, ORC5, PALLD, PAPOLA, PCP4, PEX26, PHACTR1, PIEZO2, PIK3R1, PJA2, PLAA, PLD5, PLS3, POTEA, PPP6R3, PRKN, PRSS23, PSG4, PSPC1, PTEN, PXDNL, QRFPR, RANBP3L, RAP2A, RESF1, RHD, ROCK1, RTL4, SATB2, SCLT1, SHISAL1, SLC30A6, SLC35D2, SMG6, SMN1, SNX30, SPATA16, SPIN1, SPOCK3, ST18, STON2, SVOPL, SYT1, SYT9, TACR3, TBC1D5, TENM3, THEMIS, TMTC4, TRAK2, TTC29, TUSC3, UGT2B10, UNC13C, VPS13B, VPS53, WDFY2, WDFY3, WDR12, WDR87, WWOX, ZPBP

Column: crc-25-0147_supplementary_table_s9_suppst9.xlsx-Supplementary_Table_S9-Unnamed_2
Genes (84): ADCY8, ARSB, ATAD1, ATP5MG, BID, CAPN7, CCDC7, CDH18, CDK7, CEP152, CPN2, CRIM1, CRYL1, DCLK2, DNASE1, DNMT3A, DTNB, EDIL3, EEF1AKMT1, EGFLAM, EPB41L4B, EVA1C, EVC, FNDC8, GP9, GSDMB, H3-3B, HTT, IL11RA, IP6K3, IPO11, ITGA1, JAKMIP1, KCNQ1, KIF2A, KLHL7, KMT5B, LEMD2, LEO1, LINGO1, LRP5, MED1, MICAL3, MS4A7, MYO5C, NAV2, NF1, NLRP11, NUP155, NUP93, PDE4D, PIK3R5, PLK5, PTEN, PTPN3, RAB11FIP4, RFC4, RICTOR, RMND1, SBF1, SH2D4B, SHC4, SLC12A3, SORCS2, SPON2, TCF3, TCF7L1, TCIRG1, TRAPPC13, TTC28, UBAP1, UBXN6, UCKL1, URB1, VIT, WWOX, ZFP28, ZNF366, ZNF431, ZNF438, ZNF614, ZNF615, ZNF714, ZNF83

Column: crc-25-0147_supplementary_table_s9_suppst9.xlsx-Supplementary_Table_S9-Unnamed_3
Genes (83): ARSB, ATAD1, BID, BORCS5, CAPN7, CCDC7, CDH18, CDK7, CEP152, CNBP, CPN2, CRIM1, CRYL1, DCLK2, DHX8, DNAJC5, DNMT3A, DTNB, EDIL3, EEF1AKMT1, EGFLAM, EPB41L4B, EVA1C, EVC, GALT, GHR, GPR19, HTT, IP6K3, IPO11, ITGA1, ITGB4, JAKMIP1, KCNQ1, KIF2A, KLHL7, KMT5B, LEMD2, LEO1, LINGO1, LRP5, MICAL3, MS4A14, MYO5C, NAV2, NF1, NF2, NLRP11, NUP155, NUP93, PDE4D, PIK3R5, PLK5, PTEN, PTPN3, RAB11FIP4, RAD51D, RCN3, RFC4, RICTOR, RMND1, SH2D4B, SHC4, SLC12A3, SLC9C1, SORCS2, SPON2, STAT5B, TCF3, TCF7L1, TCIRG1, TTC28, TYMP, UBAP1, URB1, VIT, WWOX, ZBTB17, ZNF366, ZNF431, ZNF438, ZNF615, ZNF714
